Paper: PMC6482066
Source: Rummagene, which extracts columns of genes from supplementary tables. Genes are given as human symbols even where the study used another organism, and not in the table's order.

Column: v1.xml-Table_1-Gene
Genes (7): ACYP2, CTC1, NAF1, RTEL1, STN1, TERT, ZNF208
